Gene lists read by software from the paper's tables and supplementary files (Rummagene). Names were converted to human gene symbols, whatever the organism studied; row order is not kept.

Genes (8): COL6A2 FLT3 GLG1 GUCY1B1 HADHA LTBP1 MMEL1 NUCB2
Column: 12014_2015_Article_9094.nxml--Name_of_the_gene
Caption: DEPs shared by three infertile ROS groups (Fig. 1b) only 8 were consistently overexpressed (**3**)  Proteins involved in the proposed network as revealed by Ingenuity Pathway AnalysisACTBACTR1AADAMTS1ALDH9A1ATP5A1ATP5BATP5C1CALRCANXCCT2CCT4CCT5CCT6ACCT7CUL3FHGAPDHSHSP90AA1HSP90B1HSPA2HSPA5HSPD1KPNA2LDHAMDH2MMENDUFS1NPEPPSRUVBL1RUVBL2TCP1TUBB4BUQCRC1VCPYWHAZ

Genes (35): ACTB ACTR1A ADAMTS1 ALDH9A1 ATP5F1A ATP5F1B ATP5F1C CALR CANX CCT2 CCT4 CCT5 CCT6A CCT7 CUL3 FH GAPDHS HSP90AA1 HSP90B1 HSPA2 HSPA5 HSPD1 KPNA2 LDHA MDH2 MME NDUFS1 NPEPPS RUVBL1 RUVBL2 TCP1 TUBB4B UQCRC1 VCP YWHAZ
Column: 12014_2015_Article_9094.nxml--Primary_gene_name

Paper: PMC4552280
